Gene lists read by software from the paper's tables and supplementary files (Rummagene). Names were converted to human gene symbols, whatever the organism studied; row order is not kept.

Genes (34): ADARB1 AGPAT3 BACE2 C21orf58 C2CD2 COL6A2 CXADR DNAJC28 ERG ETS2 GRIK1 HLCS IFNAR1 JAM2 LOC102724200 MORC3 MX2 NCAM2 NRIP1 OLIG1 OLIG2 PCP4 PDXK PIGP PSMG1 S100B SAMSN1 SIK1 SYNJ1 TCP10L TIAM1 TMEM50B TRPM2 ZBTB21
Column: Table_2.XLSX-Sheet1-gene_id
Caption: changed m6A modification (Figure 2C). The list of these overlapped genes is shown in **Supplementary Table 1**  Click here for additional data file

Genes (33): ADARB1 AGPAT3 BACE2 C21orf58 C2CD2 COL6A2 CXADR DNAJC28 ERG ETS2 GRIK1 HLCS IFNAR1 JAM2 MORC3 MX2 NCAM2 NRIP1 OLIG1 OLIG2 PCP4 PDXK PIGP PSMG1 S100B SAMSN1 SIK1 SYNJ1 TCP10L TIAM1 TMEM50B TRPM2 ZBTB21
Column: Table_2.XLSX-Sheet1-gene_name
Caption: changed m6A modification (Figure 2C). The list of these overlapped genes is shown in **Supplementary Table 1**  Click here for additional data file

Genes (88): ALOX12 ANKRD65 ASPM AURKA AURKB B4GALNT3 BCAS1 C17orf107 C4orf50 CARD16 CDYL2 CELSR1 CENPI CKAP2 CLGN CREG2 DCC DCT DDX3Y EXD1 FAM110C FAM20A FOXN4 GLI2 GPR83 HEYL HJURP HRH1 ICAM5 ISL1 ISM1 KCNA2 KCNJ16 KCNN2 KCNS2 KDM5D LRRK1 MBLAC2 MBP MC5R MCM2 MEPE MET MFAP3L MKI67 MRGPRF MSANTD1 MXRA8 NLGN4Y NRIP1 NT5E ORC1 OTX2 PAX6 PCDH11Y PCDH15 PCDHA12 PCDHA13 PCDHA5 PCDHA6 PCDHAC1 PHYKPL PIK3R1 PPARGC1A PRR4 RAB20 RASGRF2 SAMD12 SGO2 SIX3 SPRN ST8SIA6 STPG1 TBC1D4 TENM1 TMEM215 TRIM7 TUBA4A ULBP1 UNC13C USP9Y VEPH1 VWA5B2 VWC2L WSCD2 XRCC2 ZDHHC14 ZFY
Column: Data_Sheet_1.xls-overlap_1-geneID; Data_Sheet_1.xls-overlap_1-gene_name
Caption: Click here for additional data file

Paper: PMC8047211
